Source: Rummagene, which extracts columns of genes from supplementary tables. Genes are given as human symbols even where the study used another organism, and not in the table's order.

Genes (23): ADAMTSL2 ARHGAP17 B4GALT6 CA4 CDR2 CIZ1 CSMD3 FAM133A FGD2 GABRG2 KIF23 LDHB LHCGR LIN7B PIEZO1 RAB3B RTN4R SAR1A SEPSECS TFAM TLR1 TRPC5 UBALD2
Column: ncomms11173-s3.xlsx-Suppl_Table2_customGeneSets_gmt-Unnamed_185
Caption: Supplementary Data 2Brain disorders gene sets and genes. Differentially expressed gene lists were mined from the indicated publication or PubMed identifier (PMID)

Genes (22): ADM ALDOA ALG3 CAMK2G CKAP4 DACT2 GPR137B GSDMD KCNIP2 KLC1 LRRTM3 MTHFD2 NOMO1 PDCL3 RGS1 SFI1 SFRP4 SLC39A2 TDRD7 TGFB1I1 TRPC3 VAMP2
Column: ncomms11173-s3.xlsx-Suppl_Table2_customGeneSets_gmt-Unnamed_186
Caption: Supplementary Data 2Brain disorders gene sets and genes. Differentially expressed gene lists were mined from the indicated publication or PubMed identifier (PMID)

Genes (23): ARC CLDN18 CRIP2 CYP27A1 GLRB HIVEP2 KCNQ3 LNX1 MAL2 MAP4K1 NKX2-2 NXT1 ORAI3 PARVG PNN SORT1 TCHH TMEM135 TPM4 UBE2E1 UNKL WASF1 WNT2
Column: ncomms11173-s3.xlsx-Suppl_Table2_customGeneSets_gmt-Unnamed_187
Caption: Supplementary Data 2Brain disorders gene sets and genes. Differentially expressed gene lists were mined from the indicated publication or PubMed identifier (PMID)

Genes (24): ADRB2 BTG1 CACNA1E CCDC86 CLDN5 CYP27A1 FABP3 GPSM1 MAFF MRPL35 MYL4 NDUFS1 PSMB8 RAI1 SAMHD1 SDF2L1 SELPLG SEPTIN5 SIX3 SNRPN STIL SYNPR TMX3 TULP4
Column: ncomms11173-s3.xlsx-Suppl_Table2_customGeneSets_gmt-Unnamed_188
Caption: Supplementary Data 2Brain disorders gene sets and genes. Differentially expressed gene lists were mined from the indicated publication or PubMed identifier (PMID)

Genes (23): ADAR BTBD9 C11orf91 CHST3 CLIC1 COL6A1 CRTC2 FAM9B GALNT7 IMPACT LGALS8 MYL6 NPAS1 PHACTR1 PRNP SIRPB1 SLC29A1 SOSTDC1 SSH3 SYNPR TAC1 USP34 VAMP7
Column: ncomms11173-s3.xlsx-Suppl_Table2_customGeneSets_gmt-Unnamed_189
Caption: Supplementary Data 2Brain disorders gene sets and genes. Differentially expressed gene lists were mined from the indicated publication or PubMed identifier (PMID)

Genes (22): CBARP CLU COL4A1 DDX24 GRSF1 HSPG2 INTS5 LARP6 NEB NECAB1 NETO1 PCBD1 PDGFRB PLEKHG4B PTEN SKAP2 TBC1D1 TDP2 THSD4 TNFSF4 ZBTB7C ZC3H7A
Column: ncomms11173-s3.xlsx-Suppl_Table2_customGeneSets_gmt-Unnamed_190
Caption: Supplementary Data 2Brain disorders gene sets and genes. Differentially expressed gene lists were mined from the indicated publication or PubMed identifier (PMID)

Genes (24): ADAMTS9 ATP2B2 BAG3 CFAP46 CNOT2 COLGALT1 CREM FAM234B FERMT2 ISG15 JPT1 NAPB PKIB POMT2 PRDM8 PRKCB RHOQ RNF152 SASH1 SCN3B SMAD5 TMBIM1 UGP2 ZC3H10
Column: ncomms11173-s3.xlsx-Suppl_Table2_customGeneSets_gmt-Unnamed_191
Caption: Supplementary Data 2Brain disorders gene sets and genes. Differentially expressed gene lists were mined from the indicated publication or PubMed identifier (PMID)

Genes (24): ALS2 B4GALT1 CENPF CNP COX6C DHRS11 GATAD2B GLRA2 JAM3 LHX1 NAP1L3 PARM1 PEMT RAI14 RAVER2 RRM1 S100A8 SEL1L3 SERPINB1 SFN SHOX TMEM121B TRABD TTC31
Column: ncomms11173-s3.xlsx-Suppl_Table2_customGeneSets_gmt-Unnamed_192
Caption: Supplementary Data 2Brain disorders gene sets and genes. Differentially expressed gene lists were mined from the indicated publication or PubMed identifier (PMID)

Genes (22): AP2B1 COG2 DOK3 GFM1 GLE1 HPCA INPP5J ITGB5 JAZF1 LLGL1 MSRB1 NPB OCIAD2 OTX2 PBX1 PCDH11X POLR3C PTPRG RBPMS TET3 TMEM216 TRIM14
Column: ncomms11173-s3.xlsx-Suppl_Table2_customGeneSets_gmt-Unnamed_193
Caption: Supplementary Data 2Brain disorders gene sets and genes. Differentially expressed gene lists were mined from the indicated publication or PubMed identifier (PMID)

Genes (24): AR CLVS2 COG4 DLGAP2 DMKN EBAG9 GLA GRP HR L1CAM MBD6 MGLL MUC15 OPTN PLEKHH1 PRKCD RAB3GAP2 S100A16 SP140 SYNDIG1 TMC4 VASP WNT7A WSCD1
Column: ncomms11173-s3.xlsx-Suppl_Table2_customGeneSets_gmt-Unnamed_194
Caption: Supplementary Data 2Brain disorders gene sets and genes. Differentially expressed gene lists were mined from the indicated publication or PubMed identifier (PMID)

Genes (23): ADCY1 ANKRD29 ANXA4 CCKBR COL18A1 COX7A2L FBXW9 FHAD1 FMNL2 GALNT7 GDPD5 GSTA1 ICAM5 LRRC7 MUTYH NETO1 PDCD5 PLXDC2 PRDX1 PRDX6 RPS2 RRAGD TMEM183A
Column: ncomms11173-s3.xlsx-Suppl_Table2_customGeneSets_gmt-Unnamed_195
Caption: Supplementary Data 2Brain disorders gene sets and genes. Differentially expressed gene lists were mined from the indicated publication or PubMed identifier (PMID)

Genes (20): ABCC12 ASPH CARHSP1 COL1A2 CSMD3 CYP26B1 ELOB FXYD5 HPN HR IL33R OSBPL3 RGS7 SLC38A6 SNRPA SYCE1 TRO VWA5A WDR43 ZBTB40
Column: ncomms11173-s3.xlsx-Suppl_Table2_customGeneSets_gmt-Unnamed_196
Caption: Supplementary Data 2Brain disorders gene sets and genes. Differentially expressed gene lists were mined from the indicated publication or PubMed identifier (PMID)

Genes (22): ACRBP ATG5 CCND1 CD81 COL21A1 CXCL12 DIPK1B DLX4 ENTPD6 FLT3 GNAL IDI2 IKBKB ITPKC JAK3 LAMB3 MAP7D3 OPRL1 PHF21B PNMA1 RNF182 SH3BGRL
Column: ncomms11173-s3.xlsx-Suppl_Table2_customGeneSets_gmt-Unnamed_197
Caption: Supplementary Data 2Brain disorders gene sets and genes. Differentially expressed gene lists were mined from the indicated publication or PubMed identifier (PMID)

Genes (24): ABCG4 ATF4 CCDC43 CCM2 CHST8 CLIP3 COL4A3 DDIT4 GAL3ST1 IL6 LIMD2 NEIL3 NR4A1 OR1G1 PDE1C PHACTR1 PLIN4 PML RHOA RIGI SLC38A3 SLC41A1 SLC44A5 SPRY1
Column: ncomms11173-s3.xlsx-Suppl_Table2_customGeneSets_gmt-Unnamed_198
Caption: Supplementary Data 2Brain disorders gene sets and genes. Differentially expressed gene lists were mined from the indicated publication or PubMed identifier (PMID)

Genes (23): ANKRD42 AP3M1 CDC50A CEMIP2 COL4A5 CYP4F11 DUSP1 EHD3 EIF4EBP1 ENOSF1 GBP3 IFI16 MCAM PALD1 PLCH1 PMAIP1 PNKD PPP2CB SEMA4A SEPTIN9 SIPA1L1 SSR2 VCPKMT
Column: ncomms11173-s3.xlsx-Suppl_Table2_customGeneSets_gmt-Unnamed_199
Caption: Supplementary Data 2Brain disorders gene sets and genes. Differentially expressed gene lists were mined from the indicated publication or PubMed identifier (PMID)

Genes (23): ACTN4 ATF4 ATP1A3 COL6A2 DDX25 FNDC3A GXYLT2 HDAC1 HPCAL4 HSP90B1 IFI44 LAMA2 MYPOP NARS1 OTC PRICKLE4 PVR SLC39A1 SLITRK3 THBS3 UFSP1 VGF ZNF496
Column: ncomms11173-s3.xlsx-Suppl_Table2_customGeneSets_gmt-Unnamed_200
Caption: Supplementary Data 2Brain disorders gene sets and genes. Differentially expressed gene lists were mined from the indicated publication or PubMed identifier (PMID)

Genes (21): ANXA2 ATP6V0D1 CNTNAP4 COL6A3 GFRA1 HK1 IFIT3 IL11 INSYN2B ITGA4 KANK1 KCNA10 LRRN4CL MRPL3 PTPN5 RPLP1 SCN4B SEMA3F TRAM2 USP33 ZNG1A
Column: ncomms11173-s3.xlsx-Suppl_Table2_customGeneSets_gmt-Unnamed_201
Caption: Supplementary Data 2Brain disorders gene sets and genes. Differentially expressed gene lists were mined from the indicated publication or PubMed identifier (PMID)

Genes (20): ALOX12B BSCL2 CHSY3 COL7A1 EZR GNG7 IGHMBP2 ISG15 JARID2 PARP12 SCAMP3 SDHC SEZ6 TEPSIN TGIF2 TMEM179B TMIE USP2 YWHAB ZC3H6
Column: ncomms11173-s3.xlsx-Suppl_Table2_customGeneSets_gmt-Unnamed_202
Caption: Supplementary Data 2Brain disorders gene sets and genes. Differentially expressed gene lists were mined from the indicated publication or PubMed identifier (PMID)

Genes (19): ACADL ADM ANAPC2 AQP4 BMPER CNTNAP1 COL8A2 COMP EGR1 EPOP FTH1 MAPK1 NDUFB1 NT5DC3 PDGFB REM2 STK32A TST TTC31
Column: ncomms11173-s3.xlsx-Suppl_Table2_customGeneSets_gmt-Unnamed_203
Caption: Supplementary Data 2Brain disorders gene sets and genes. Differentially expressed gene lists were mined from the indicated publication or PubMed identifier (PMID)

Genes (20): ALDOB CASC3 COL4A5 COMT CREG2 CRYAB EFR3A EXT1 FEZ1 FYN LAMC3 PACSIN1 PANK4 PGBD5 PSTPIP1 RERG RPS27 SCAMP5 SLC8A1 SNUPN
Column: ncomms11173-s3.xlsx-Suppl_Table2_customGeneSets_gmt-Unnamed_204
Caption: Supplementary Data 2Brain disorders gene sets and genes. Differentially expressed gene lists were mined from the indicated publication or PubMed identifier (PMID)

Genes (20): ASPM BOK CCDC90B CD101 COQ7 CUL3 ENTR1 FAS MIB2 NHERF1 NUDT19 NUP155 PFN2 PRDX6 RELT SHANK1 SLC39A12 TIMP3 TMEM62 WNT2B
Column: ncomms11173-s3.xlsx-Suppl_Table2_customGeneSets_gmt-Unnamed_205
Caption: Supplementary Data 2Brain disorders gene sets and genes. Differentially expressed gene lists were mined from the indicated publication or PubMed identifier (PMID)

Genes (18): ABCA10 BBX CAMK1G CHCHD7 CITED4 CP DDAH1 FAM89A HOMER1 LAMA5 LDLRAD3 LRPPRC MACROD2 NOXA1 NSMCE3 PISD PLCB4 RDH10
Column: ncomms11173-s3.xlsx-Suppl_Table2_customGeneSets_gmt-Unnamed_206
Caption: Supplementary Data 2Brain disorders gene sets and genes. Differentially expressed gene lists were mined from the indicated publication or PubMed identifier (PMID)

Genes (19): ACOX2 ARPP19 BMP4 CAMK2B CCN2 CD63 COL23A1 CPM CTSW DHDDS ERC2 IKZF4 POLDIP3 RPP25 THSD7B TREX2 XYLT1 YJEFN3 ZXDC
Column: ncomms11173-s3.xlsx-Suppl_Table2_customGeneSets_gmt-Unnamed_207
Caption: Supplementary Data 2Brain disorders gene sets and genes. Differentially expressed gene lists were mined from the indicated publication or PubMed identifier (PMID)

Genes (20): ANKRD22 ANKRD33B ATPSCKMT CPNE3 DEPDC5 GPR17 GYG1 HAL HAPLN4 IDH1 LAMP5 MAP4 MYO9B NGFR PGK1 PITPNC1 RAB9A SLC24A4 UQCR10 ZFP2
Column: ncomms11173-s3.xlsx-Suppl_Table2_customGeneSets_gmt-Unnamed_208
Caption: Supplementary Data 2Brain disorders gene sets and genes. Differentially expressed gene lists were mined from the indicated publication or PubMed identifier (PMID)

Genes (18): ANKRD2 CHGB CPSF1 CXCL8 DOC2A HIF1A IL22RA2 LUZP2 NECAB1 NIPSNAP1 PYROXD2 RBM8A UAP1L1 USP34 YAP1 ZIC3 ZNF266 ZNF706
Column: ncomms11173-s3.xlsx-Suppl_Table2_customGeneSets_gmt-Unnamed_209
Caption: Supplementary Data 2Brain disorders gene sets and genes. Differentially expressed gene lists were mined from the indicated publication or PubMed identifier (PMID)

Genes (20): ADORA2B CALM2 CALML4 CASP8 CBL CPT1B DDO DNAI4 EFNB3 FNDC3A MMP21 NES PTPN14 RPS20 SLC13A5 STAT2 TMEM54 TMEM59L TSPAN17 WASF1
Column: ncomms11173-s3.xlsx-Suppl_Table2_customGeneSets_gmt-Unnamed_210
Caption: Supplementary Data 2Brain disorders gene sets and genes. Differentially expressed gene lists were mined from the indicated publication or PubMed identifier (PMID)

Genes (19): ACRV1 BRCA1 C17orf75 CPT2 CRIM1 DFFB EGFLAM ERICH6B FAM107A GPT HEG1 MAP2K1 MRPS6 PLEKHG5 SOX21 STAT2 SUB1 TRMT112 ZNF101
Column: ncomms11173-s3.xlsx-Suppl_Table2_customGeneSets_gmt-Unnamed_211
Caption: Supplementary Data 2Brain disorders gene sets and genes. Differentially expressed gene lists were mined from the indicated publication or PubMed identifier (PMID)

Genes (18): ACADS C1QL3 CR1 DDAH2 EGFL7 GRM5 LMO2 MEIG1 NIT2 PANX2 PGK1 RNF122 SHC1 SLITRK3 TTC28 UBE2N UCHL1 ZDHHC11
Column: ncomms11173-s3.xlsx-Suppl_Table2_customGeneSets_gmt-Unnamed_212
Caption: Supplementary Data 2Brain disorders gene sets and genes. Differentially expressed gene lists were mined from the indicated publication or PubMed identifier (PMID)

Genes (19): BAMBI CD164 CRADD DACH1 H3C1 HRH4 IP6K3 KIDINS220 LGI2 NKRF NOTCH1 OLFM2 PSAT1 SCAMP2 SCG3 SELENBP1 SSBP3 TSHZ3 ZC3HAV1
Column: ncomms11173-s3.xlsx-Suppl_Table2_customGeneSets_gmt-Unnamed_213
Caption: Supplementary Data 2Brain disorders gene sets and genes. Differentially expressed gene lists were mined from the indicated publication or PubMed identifier (PMID)

Genes (20): ABCA1 ALKBH4 AP2S1 CAV1 CDKL2 CREB3 FBLN1 FOXRED1 HS3ST4 NIBAN2 NPTX2 PTPRR RXFP2 STOM TAF1C TMEM117 TMEM163 TNIP2 TNS1 TPPP2
Column: ncomms11173-s3.xlsx-Suppl_Table2_customGeneSets_gmt-Unnamed_214
Caption: Supplementary Data 2Brain disorders gene sets and genes. Differentially expressed gene lists were mined from the indicated publication or PubMed identifier (PMID)

Genes (19): CD40LG CHI3L2 CREBBP DHRS3 EPB41L1 FCGRT FRMD8 LONRF3 MAPRE1 MEST NPTXR PAK5 PCDH17 RAI14 SAE1 SESTD1 SRD5A1 TMEM266 TRAF4
Column: ncomms11173-s3.xlsx-Suppl_Table2_customGeneSets_gmt-Unnamed_215
Caption: Supplementary Data 2Brain disorders gene sets and genes. Differentially expressed gene lists were mined from the indicated publication or PubMed identifier (PMID)

Genes (20): ABHD2 AS3MT ATP6V0E1 COL11A1 CRHBP DAP ENOX1 FKBP5 HK2 IMP3 KLRC1 PIEZO1 PRAG1 PUM1 RAB9B RBM6 RECQL4 RNF213 SVOP THRSP
Column: ncomms11173-s3.xlsx-Suppl_Table2_customGeneSets_gmt-Unnamed_216
Caption: Supplementary Data 2Brain disorders gene sets and genes. Differentially expressed gene lists were mined from the indicated publication or PubMed identifier (PMID)

Genes (19): ABHD18 ADAMTS3 BCL2L11 CACNB1 CAV2 CCNB1 CCNP CRKL DUSP26 ECHDC2 FMO3 IFI6 KAT6A LRRC73 MAK16 OSBPL3 SLC3A2 TCF25 TRIM23
Column: ncomms11173-s3.xlsx-Suppl_Table2_customGeneSets_gmt-Unnamed_217
Caption: Supplementary Data 2Brain disorders gene sets and genes. Differentially expressed gene lists were mined from the indicated publication or PubMed identifier (PMID)

Genes (20): ALX1 ASIC1 B4GALT6 CRLF1 DFFA EBP EPHA10 LITAF MPP1 P2RY1 PLAAT2 PLCL2 PMP2 SCARA3 SRRT STK40 TNFRSF14 TOMM70 XKR6 YBX1
Column: ncomms11173-s3.xlsx-Suppl_Table2_customGeneSets_gmt-Unnamed_218
Caption: Supplementary Data 2Brain disorders gene sets and genes. Differentially expressed gene lists were mined from the indicated publication or PubMed identifier (PMID)

Genes (20): ACTG1 BRICD5 CAMKK2 CCNG2 CSF1 EIF1 ELL2 FAT1 FCMR GPSM1 LAMP2 MAP3K8 NKD2 NXT1 PLPP7 SCARA3 SCNN1G STAU2 TMEM91 VWA3B
Column: ncomms11173-s3.xlsx-Suppl_Table2_customGeneSets_gmt-Unnamed_219
Caption: Supplementary Data 2Brain disorders gene sets and genes. Differentially expressed gene lists were mined from the indicated publication or PubMed identifier (PMID)

Genes (17): ADCY2 ATP6V0A1 BCL6 BLVRB CACNB1 CDK5RAP2 CSK FAM9B IL20RA NSUN6 PLPP2 ROR1 SCARA3 SEPTIN7 SSBP2 STAC2 STAT3
Column: ncomms11173-s3.xlsx-Suppl_Table2_customGeneSets_gmt-Unnamed_220
Caption: Supplementary Data 2Brain disorders gene sets and genes. Differentially expressed gene lists were mined from the indicated publication or PubMed identifier (PMID)

Genes (20): ALMS1 CDKN1C CSNK1A1 DTNA FAM162A FAXC FERMT3 MCC MKRN1 MYO1E PLEKHB1 PRDM5 RAMP3 SFI1 SLC1A5 SLC2A3 TSEN34 USP11 USP3 WWC3
Column: ncomms11173-s3.xlsx-Suppl_Table2_customGeneSets_gmt-Unnamed_221
Caption: Supplementary Data 2Brain disorders gene sets and genes. Differentially expressed gene lists were mined from the indicated publication or PubMed identifier (PMID)

Genes (19): ARHGAP20 CLSTN1 COL6A1 CSNK1E DIRAS1 DPP7 DTNA EBF1 FRMPD4 GATA2 HBE1 KSR1 NECAB1 PPP1R14B SUPT6H TAS2R4 TCEA3 TOB1 ZFAND6
Column: ncomms11173-s3.xlsx-Suppl_Table2_customGeneSets_gmt-Unnamed_222
Caption: Supplementary Data 2Brain disorders gene sets and genes. Differentially expressed gene lists were mined from the indicated publication or PubMed identifier (PMID)

Genes (20): CD274 CD84 CSMD1 CSNK2A2 DALRD3 DTNA GAL3ST3 GLS2 HLCS HNRNPK ITPR1 LAMC1 PLEKHA4 PNLDC1 PTBP1 RHOD SC5D SEMA4F TJAP1 TRIM24
Column: ncomms11173-s3.xlsx-Suppl_Table2_customGeneSets_gmt-Unnamed_223
Caption: Supplementary Data 2Brain disorders gene sets and genes. Differentially expressed gene lists were mined from the indicated publication or PubMed identifier (PMID)

Genes (20): ALKAL2 ANO6 C11orf68 CCDC120 CSRP2 DLEU7 DTX3L ESYT1 FNTA LDHC LRRC49 MRPS2 MYO1A NOTCH1 PLCB1 PTPN21 REM2 SLC22A17 SLC45A3 ZNF586
Column: ncomms11173-s3.xlsx-Suppl_Table2_customGeneSets_gmt-Unnamed_224
Caption: Supplementary Data 2Brain disorders gene sets and genes. Differentially expressed gene lists were mined from the indicated publication or PubMed identifier (PMID)

Genes (20): ARHGEF16 BGN CAMK1G CDC42EP4 CTBP1 FNTB FRRS1L G0S2 HDAC1 IDH3B LAMC3 OPRD1 PCDHB10 RBPMS2 RRP12 SLC22A15 SMYD2 SYT10 TMEM179 TOP2B
Column: ncomms11173-s3.xlsx-Suppl_Table2_customGeneSets_gmt-Unnamed_225
Caption: Supplementary Data 2Brain disorders gene sets and genes. Differentially expressed gene lists were mined from the indicated publication or PubMed identifier (PMID)

Genes (20): ATP6V1A CTBP2 ERN1 FAM111A FOXO3 GABRD GIMAP1 KLK8 LOXL1 MOSPD2 PRKD2 PTH2R PTPRC RCOR1 RUFY3 SLC25A37 SLC6A15 UNKL VPS51 ZFHX3
Column: ncomms11173-s3.xlsx-Suppl_Table2_customGeneSets_gmt-Unnamed_226
Caption: Supplementary Data 2Brain disorders gene sets and genes. Differentially expressed gene lists were mined from the indicated publication or PubMed identifier (PMID)

Genes (18): ARMH4 CTBS EFEMP1 EFNA1 GLP1R HYAL2 IL31RA MYO10 PLCE1 PPM1A RIGI SCHIP1 SLC25A28 TSPYL2 TSSK4 UNC5C VCL WNT2
Column: ncomms11173-s3.xlsx-Suppl_Table2_customGeneSets_gmt-Unnamed_227
Caption: Supplementary Data 2Brain disorders gene sets and genes. Differentially expressed gene lists were mined from the indicated publication or PubMed identifier (PMID)

Genes (20): ABCB9 ADH1A AQP1 ARHGEF2 CA8 CTNNA1 DOCK10 HEBP2 HS3ST5 LPP LRRTM2 MICAL2 MREG NPC2 PCLAF SCARF2 STAP1 STX1A TAF10 TTC3
Column: ncomms11173-s3.xlsx-Suppl_Table2_customGeneSets_gmt-Unnamed_228
Caption: Supplementary Data 2Brain disorders gene sets and genes. Differentially expressed gene lists were mined from the indicated publication or PubMed identifier (PMID)

Genes (19): ABHD6 ACTN2 AFF2 CHRM1 CNIH2 COL11A1 CTNNBL1 DOK5 FARP1 GALNT7 HILPDA IL27RA PCBP1 RHOA RPH3A SFT2D2 SLC12A7 TMEM121 TPP1
Column: ncomms11173-s3.xlsx-Suppl_Table2_customGeneSets_gmt-Unnamed_229
Caption: Supplementary Data 2Brain disorders gene sets and genes. Differentially expressed gene lists were mined from the indicated publication or PubMed identifier (PMID)

Genes (19): ADARB2 CHGA COL4A2 CTNS DOC2A DYNLRB1 EMC1 GLRA1 GNA12 HMGN5 HS3ST1 ICAM5 KCNG3 PNMA6A SSR4 SYT7 TAGLN UBE2T ZNF692
Column: ncomms11173-s3.xlsx-Suppl_Table2_customGeneSets_gmt-Unnamed_230
Caption: Supplementary Data 2Brain disorders gene sets and genes. Differentially expressed gene lists were mined from the indicated publication or PubMed identifier (PMID)

Genes (18): ACACA APOL3 CDH1 CP CTPS2 EXTL2 FGF21 GLI3 GPC4 IGSF21 IL1R1 KALRN KLHL35 MR1 STYXL1 TLCD4 UBA3 XRCC5
Column: ncomms11173-s3.xlsx-Suppl_Table2_customGeneSets_gmt-Unnamed_231
Caption: Supplementary Data 2Brain disorders gene sets and genes. Differentially expressed gene lists were mined from the indicated publication or PubMed identifier (PMID)

Genes (20): CPT1B CTNNA1 CTRC CYB561 DPYSL5 EFEMP2 EPS15 GRTP1 NCEH1 PLOD1 PNMA6A PTGFRN RASSF3 SAFB2 SCN3B SNCA SRFBP1 ST8SIA1 TIMP1 TNFRSF12A
Column: ncomms11173-s3.xlsx-Suppl_Table2_customGeneSets_gmt-Unnamed_232
Caption: Supplementary Data 2Brain disorders gene sets and genes. Differentially expressed gene lists were mined from the indicated publication or PubMed identifier (PMID)

Genes (19): AKAP5 ARNT CRMP1 CTRL CWC27 ERCC4 GFOD1 GIMAP6 GLYAT INPP1 MMP14 MYL12A MYO1A MYO1B NECAB3 RAB3D RFXANK SORBS2 TMEM91
Column: ncomms11173-s3.xlsx-Suppl_Table2_customGeneSets_gmt-Unnamed_233
Caption: Supplementary Data 2Brain disorders gene sets and genes. Differentially expressed gene lists were mined from the indicated publication or PubMed identifier (PMID)

Genes (20): CCDC7 CORO1A COX5B CRISPLD2 CTSB FXYD3 GFRA2 GIMAP8 HYAL1 MAP3K14 MYH9 NDUFA1 PABIR3 PIP5K1B PSMG3 RNF123 TUBB3 VAT1L ZC3HAV1 ZMAT4
Column: ncomms11173-s3.xlsx-Suppl_Table2_customGeneSets_gmt-Unnamed_234
Caption: Supplementary Data 2Brain disorders gene sets and genes. Differentially expressed gene lists were mined from the indicated publication or PubMed identifier (PMID)

Genes (20): ABCA1 ABCC8 ADD1 ADPRHL1 BHLHE40 CDH10 CTSH DDN EFNA3 FCGR1A GATM KCND2 KHNYN LAMB2 NIPAL2 RHOC RIMS1 RNF103 TFAP2E TNFRSF12A
Column: ncomms11173-s3.xlsx-Suppl_Table2_customGeneSets_gmt-Unnamed_235
Caption: Supplementary Data 2Brain disorders gene sets and genes. Differentially expressed gene lists were mined from the indicated publication or PubMed identifier (PMID)

Genes (18): BCL7A BICC1 CHRD CTSL DNAJC27 DRD2 HTR5A IFNAR2 ITGA10 LMTK1 MORC2 MPHOSPH10 MUSTN1 NCEH1 RHOBTB3 TAPBPL WDR47 ZC3H8
Column: ncomms11173-s3.xlsx-Suppl_Table2_customGeneSets_gmt-Unnamed_236
Caption: Supplementary Data 2Brain disorders gene sets and genes. Differentially expressed gene lists were mined from the indicated publication or PubMed identifier (PMID)

Genes (20): ARRB1 ATF6 BGN CACNA1A CD109 CRMP1 CTSS DDX10 EEF1G GOLGA1 HMMR IL1B MERTK MLIP NFIC PAIP1 SSTR2 STK3 TFG VWC2
Column: ncomms11173-s3.xlsx-Suppl_Table2_customGeneSets_gmt-Unnamed_237
Caption: Supplementary Data 2Brain disorders gene sets and genes. Differentially expressed gene lists were mined from the indicated publication or PubMed identifier (PMID)

Genes (19): ACTRT3 ADCY1 C2CD4C CCNK CSRP1 CUL4A EPHA6 EXOSC8 GSKIP HOXD1 HSD3B7 IL6R IMPDH2 METRNL NPNT PORCN SRPK3 TMPRSS7 TRAM1
Column: ncomms11173-s3.xlsx-Suppl_Table2_customGeneSets_gmt-Unnamed_238
Caption: Supplementary Data 2Brain disorders gene sets and genes. Differentially expressed gene lists were mined from the indicated publication or PubMed identifier (PMID)

Genes (20): AP1S1 CBFB CUL5 DET1 DMD FAM131A GAP43 GNA14 IGFBP2 KIF14 PHTF2 PPP2CA PRSS50 SOX2 SRPRA SULF1 SYN2 TAFA2 TMEM204 UBA1
Column: ncomms11173-s3.xlsx-Suppl_Table2_customGeneSets_gmt-Unnamed_239
Caption: Supplementary Data 2Brain disorders gene sets and genes. Differentially expressed gene lists were mined from the indicated publication or PubMed identifier (PMID)

Genes (20): ADRB1 BSN BTBD1 CCDC89 CDC25C CXCL2 ELOVL6 FBLN7 FHL2 GPC4 HENMT1 LDLRAP1 MUC15 PRDX6 RNF135 SNAP23 SPIDR SRPK3 TNXB TSPO
Column: ncomms11173-s3.xlsx-Suppl_Table2_customGeneSets_gmt-Unnamed_240
Caption: Supplementary Data 2Brain disorders gene sets and genes. Differentially expressed gene lists were mined from the indicated publication or PubMed identifier (PMID)

Genes (20): CDHR5 CYB5R2 DCTN2 EBP ELAVL2 FOSL2 GDPD1 KCNG2 MAOB MAPK6 NPTN OAS1 PIR PKM RBPMS2 SLC26A5 SLC5A11 SSBP4 TYRO3 ZFTRAF1
Column: ncomms11173-s3.xlsx-Suppl_Table2_customGeneSets_gmt-Unnamed_241
Caption: Supplementary Data 2Brain disorders gene sets and genes. Differentially expressed gene lists were mined from the indicated publication or PubMed identifier (PMID)

Genes (19): ANK2 C2CD2L CALCB CHST1 CPNE3 CYLC1 DPY30 ELOVL1 ERLEC1 FAM9B HSPB1 MEF2A NDUFC1 NFIB OR13C3 PDE3A PIDD1 SKAP2 UBQLN4
Column: ncomms11173-s3.xlsx-Suppl_Table2_customGeneSets_gmt-Unnamed_242
Caption: Supplementary Data 2Brain disorders gene sets and genes. Differentially expressed gene lists were mined from the indicated publication or PubMed identifier (PMID)

Genes (20): ASTN2 CLSTN1 COL8A1 CYP2C9 GOLGA7 GPR88 GSG1L HTR2A IFI35 LACTB MED8 MYH1 PAN2 PPP1R9A RBFOX1 RNF112 SLC16A14 SLC17A6 SP110 STING1
Column: ncomms11173-s3.xlsx-Suppl_Table2_customGeneSets_gmt-Unnamed_243
Caption: Supplementary Data 2Brain disorders gene sets and genes. Differentially expressed gene lists were mined from the indicated publication or PubMed identifier (PMID)

Genes (20): ACER2 ARRDC4 ATP2B3 CADPS CARD10 CD109 CSTB CYP39A1 EGR1 ESPL1 LAP3 MAPRE2 MDFIC PREX1 PRMT3 RALB RHCG RNPEP RUNDC3A SP110
Column: ncomms11173-s3.xlsx-Suppl_Table2_customGeneSets_gmt-Unnamed_244
Caption: Supplementary Data 2Brain disorders gene sets and genes. Differentially expressed gene lists were mined from the indicated publication or PubMed identifier (PMID)

Genes (19): AEBP2 AP3D1 BCL7A CADPS CLDN16 CYP3A4 DUSP7 FOXD1 GNG12 IFITM2 PACSIN3 RHBDL3 SNX4 TESC TMEM221 TOPORS ZFP36L1 ZNF641 ZSWIM4
Column: ncomms11173-s3.xlsx-Suppl_Table2_customGeneSets_gmt-Unnamed_245
Caption: Supplementary Data 2Brain disorders gene sets and genes. Differentially expressed gene lists were mined from the indicated publication or PubMed identifier (PMID)

Genes (18): CHMP1B CR1 CYP4F3 EIF2A FGF9 GEM GSG1L GSTM2 HAPLN4 ITGA11 ITGB5 LBR MLLT11 NOL3 PAPPA SLC25A12 TSPAN33 VANGL2
Column: ncomms11173-s3.xlsx-Suppl_Table2_customGeneSets_gmt-Unnamed_246
Caption: Supplementary Data 2Brain disorders gene sets and genes. Differentially expressed gene lists were mined from the indicated publication or PubMed identifier (PMID)

Genes (18): CHCHD2 CHRM1 CIRBP CP CPQ DAAM1 EMP3 GINM1 ITGB5 NHLRC3 NSF PAG1 PLPPR2 PNPLA3 SCD SUGP1 TOB2 UBL4A
Column: ncomms11173-s3.xlsx-Suppl_Table2_customGeneSets_gmt-Unnamed_247
Caption: Supplementary Data 2Brain disorders gene sets and genes. Differentially expressed gene lists were mined from the indicated publication or PubMed identifier (PMID)

Genes (19): ACTR1B ARHGAP39 B3GNT2 CCL1 CDK19 CHN2 CMTM6 DAAM2 DNAJC7 GJA1 HDIP1 ISYNA1 LANCL2 LRAT MAPK13 NLRP2 PA2G4 PLAAT4 SEMA3A
Column: ncomms11173-s3.xlsx-Suppl_Table2_customGeneSets_gmt-Unnamed_248
Caption: Supplementary Data 2Brain disorders gene sets and genes. Differentially expressed gene lists were mined from the indicated publication or PubMed identifier (PMID)

Genes (17): AFF1 DAG1 ETS2 GAL3ST3 GAREM1 GFAP MED11 MGAT3 MIER2 NIBAN1 NR1I4 PIP PTTG1IP RELL2 RPS19 TRAPPC14 ZDHHC12
Column: ncomms11173-s3.xlsx-Suppl_Table2_customGeneSets_gmt-Unnamed_249
Caption: Supplementary Data 2Brain disorders gene sets and genes. Differentially expressed gene lists were mined from the indicated publication or PubMed identifier (PMID)

Genes (16): BGN BUB1B CDK5 CEBPB CEPT1 DAO DOCK4 DTX3L E2F1 H4C6 KHDRBS2 RTN3 SP110 SYNGR1 TNK1 UBXN2A
Column: ncomms11173-s3.xlsx-Suppl_Table2_customGeneSets_gmt-Unnamed_250
Caption: Supplementary Data 2Brain disorders gene sets and genes. Differentially expressed gene lists were mined from the indicated publication or PubMed identifier (PMID)

Genes (17): BICD1 CHST10 DAPK2 DLG3 DUSP1 EMP1 KCNS2 N4BP3 PLPPR1 PRPS1 SESN1 SLC27A1 SPTSSB SSBP4 TMPRSS9 ZIC1 ZNF438
Column: ncomms11173-s3.xlsx-Suppl_Table2_customGeneSets_gmt-Unnamed_251
Caption: Supplementary Data 2Brain disorders gene sets and genes. Differentially expressed gene lists were mined from the indicated publication or PubMed identifier (PMID)

Genes (16): ANO5 APPL2 BAIAP2 CACNG2 CACNG4 DAPK3 FAM153A GSS KCNF1 LMF2 MAGIX OSM RASSF8 SORL1 TLR9 VSTM2A
Column: ncomms11173-s3.xlsx-Suppl_Table2_customGeneSets_gmt-Unnamed_252
Caption: Supplementary Data 2Brain disorders gene sets and genes. Differentially expressed gene lists were mined from the indicated publication or PubMed identifier (PMID)

Genes (16): BCL11B CDK5R1 CYP2C18 DARS1 DRC5 EFEMP1 EIF1 FAXDC2 HECTD2 LRRTM3 NECTIN3 OPRL1 PCSK1 PRKAB2 SAT1 TRAF3IP2
Column: ncomms11173-s3.xlsx-Suppl_Table2_customGeneSets_gmt-Unnamed_253
Caption: Supplementary Data 2Brain disorders gene sets and genes. Differentially expressed gene lists were mined from the indicated publication or PubMed identifier (PMID)

Genes (15): ACOXL CLN8 DAZ3 DBNDD1 DHRS13 GPX7 KCNT1 LY96 OSMR PBK POP7 PRKCA RPL37A SLC38A1 ZBTB20
Column: ncomms11173-s3.xlsx-Suppl_Table2_customGeneSets_gmt-Unnamed_254
Caption: Supplementary Data 2Brain disorders gene sets and genes. Differentially expressed gene lists were mined from the indicated publication or PubMed identifier (PMID)

Genes (17): ADGRG1 CDK5R2 CERS2 CYP2C8 CYRIA DAZAP1 FGFR1 FRS3 GPRASP1 HECTD2 KANK2 PLAG1 RLN1 RNF149 STK38 UBE2C ZNF101
Column: ncomms11173-s3.xlsx-Suppl_Table2_customGeneSets_gmt-Unnamed_255
Caption: Supplementary Data 2Brain disorders gene sets and genes. Differentially expressed gene lists were mined from the indicated publication or PubMed identifier (PMID)

Genes (18): ADGRG1 ATP2B1 DAZAP2 DLK1 DPYSL3 FOSL1 GET1 GRN KLHL23 LSAMP LYL1 MFAP2 MYT1L NUAK1 SUSD1 TEAD2 TRMT2B UBL7
Column: ncomms11173-s3.xlsx-Suppl_Table2_customGeneSets_gmt-Unnamed_256
Caption: Supplementary Data 2Brain disorders gene sets and genes. Differentially expressed gene lists were mined from the indicated publication or PubMed identifier (PMID)

Genes (18): ADGRL3 ARHGAP23 ARPC2 ATP2B3 DCLRE1C DEFB1 FGF12 FYCO1 G6PC2 GRAMD2B HACD2 KCNJ11 LSM11 PRPH RALGAPA1 SEMA4B TMEM109 ZG16
Column: ncomms11173-s3.xlsx-Suppl_Table2_customGeneSets_gmt-Unnamed_257
Caption: Supplementary Data 2Brain disorders gene sets and genes. Differentially expressed gene lists were mined from the indicated publication or PubMed identifier (PMID)

Genes (18): ATP2B3 CACNG3 CAD DCN DRD4 GASK1B HOGA1 ITPR1 KHDRBS3 LYN MBLAC2 NOL3 PDXK PLA2G7 RPH3A RPS27L SLCO4A1 ST14
Column: ncomms11173-s3.xlsx-Suppl_Table2_customGeneSets_gmt-Unnamed_258
Caption: Supplementary Data 2Brain disorders gene sets and genes. Differentially expressed gene lists were mined from the indicated publication or PubMed identifier (PMID)

Paper: PMC4821887 (part 4 of 8)
